Gene lists read by software from the paper's tables and supplementary files (Rummagene). Names were converted to human gene symbols, whatever the organism studied; row order is not kept.

Genes (6): CXCL8 MMP9 PTGS2 STAT3 TNF VEGFA
Column: medi-102-e36580.nxml--Targets
Caption: −7 kcal/mol indicates a more substantial binding activity.[20] The results were shown in Table **4**  Affinity of gene binding to ASSTAT3TNFCXCL8PTGS2VEGFAMMP9

Paper: PMC10727665
